Source: Rummagene, which extracts columns of genes from supplementary tables. Genes are given as human symbols even where the study used another organism, and not in the table's order.

Genes (15): LMOD1 LRP1B CA4 GLUL TCEAL2 ITIH5 LRP4 DPP4 GLRB QPCT ID1 NELL2 HSPA5 KRT19 GLT8D2
Column: CAM4-7-1135.nxml--Gene_pair_1
Caption: pairs. The LASSO penalized generalized linear model identified 19 significant gene pairs (consisting of **2**)  Signature informationCDH3DPP4SMAD9SEMA3DIER2TFF3TPOLRP4LMOD1LRP1BSLC34A2MYEF2SLMO1TNFRSF11BTCEAL2TRAPPC6A

Genes (16): LRP1B SMAD9 TCEAL2 TFF3 LRP4 LMOD1 SEMA3D CDH3 IER2 DPP4 MYEF2 PRELID3A SLC34A2 TPO TRAPPC6A TNFRSF11B
Column: CAM4-7-1135.nxml--Gene_pair_2

Paper: PMC5911625
